Paper: PMC7892797
Gene lists read by software from the paper's tables and supplementary files (Rummagene). Names were converted to human gene symbols, whatever the organism studied; row order is not kept.

Column: main.nxml--Gene
Caption: related to the PLA2/COX cascade, including receptors, phospholipases, cyclooxygenases and prostaglandin synthetases, were measured (**Table 2**)  Transcription levels of PLA2/COX-2 cascade genesHCAR2PLA2G4APLA2G6ACSL4PTGS1PTGS2PTGES2cPGESmPGES1PTGER2PTGER3PTGER4PTGDSHPGDSPTGDRPTGDR2PTGIRTXASTXA2R
Genes (17): ACSL4, HCAR2, HPGDS, PLA2G4A, PLA2G6, PTGDR, PTGDR2, PTGDS, PTGER2, PTGER3, PTGER4, PTGES2, PTGES3, PTGIR, PTGS1, PTGS2, TBXAS1
